Source: Rummagene, which extracts columns of genes from supplementary tables. Genes are given as human symbols even where the study used another organism, and not in the table's order.

Genes (21): APOA1, APOC2, APOD, APOH, C1QA, C1R, C1S, C2, C4BPA, F13B, FCN3, HBB, HRG, JCHAIN, MRS2, ORM1, PZP, SCN2A, SERPINA1, SERPINF2, THRB
Column: ijms-18-02750.nxml--Symbol
Caption: with pSS vs. HCs was analyzed in triplicate by in-solution digestion coupled to nano-LC-MS/MS (**Table 1**)  Differentially expressed serum proteins identified by in-solution digestion and LC-MS/MS analysis in patients with primary Sjögren’s syndrome (pSS) and healthy controls (HCs)pSSA1AG1HPTHBAHPTRHV320HBBIGHG3FCN3IGHG1IGJAPOHC1QAPZPCO2CO6C4BPAHRGAPODCO3A2APCLUSTHRBC1SC1RAPOA1APOC2F13BA1AT

Paper: PMC5751349
